Paper: PMC8505412
Gene lists read by software from the paper's tables and supplementary files (Rummagene). Names were converted to human gene symbols, whatever the organism studied; row order is not kept.

Column: 41598_2021_99444_MOESM3_ESM.xlsx-Knockdown-name
Caption: Supplementary Information 3
Genes (140): ACTB, AFG3L2, AK2, ALDH7A1, ALMS1, APC, ARID5B, AXIN1, BCL2L1, BECN1, BIRC5, BRD4, BTG1, C1QTNF6, CAT, CCNF, CCT8, CD24, CD320, CDA, CMPK1, COPZ1, CRADD, CREB3L2, CTSB, DAP, DCLRE1B, DDX42, DDX49, DENND2D, DHCR24, DHPS, DOK4, EIF2B2, EIF3H, EPS8, ERCC1, EXOSC4, FABP5, FDX1, FKBP1A, FUT1, GMNN, GPR26, GSS, HAX1, HGS, HOMER2, HOOK2, HSPA8, HSPB1, HYOU1, KBTBD2, KCNG1, KIFBP, KSR2, LAMTOR3, LHX3, LTA4H, MB, MBTPS1, MCM3, MGLL, MLEC, MPZL1, MRGPRF, MSRA, MVP, MYL6, MYO10, NDUFA2, NDUFB7, NDUFC2, NFKB1, NOS3, NR2F2, NUAK1, NUMA1, NUP133, PARP1, PHB2, PIH1D1, PLEKHJ1, PLPP1, PMM2, PNKP, POLR2D, POLR2F, PPIH, PPP4R1, PRR15L, PYCR1, RAE1, RBM15, RBM15B, RFC2, RIOK2, RPL7, RPS10, RPS13, RPS14, RPS27A, RPS3, RPS6, RPS9, RRM2, RRP12, RXYLT1, SAP18, SEC24C, SENP5, SESN1, SLC2A6, SLC7A5, SMAD1, SNRPD1, SOAT1, SQOR, SRPRB, SRSF3, STX1A, SYT1, TARBP1, TBX2, TENT4A, TLE3, TNFSF15, TOMM34, TPI1, TPRKB, UBA52, USP12, WNT7B, XBP1, XPNPEP1, YTHDF2, YWHAH, ZIC2, ZNF689, ZNF785

Column: 41598_2021_99444_MOESM3_ESM.xlsx-Overexpression-name
Caption: Supplementary Information 3
Genes (24): BCL10, CD40, CTBP1, EIF4EBP3, FUS, GADD45A, GPR35, HNF4A, IFNB1, KLF6, LYN, MAP2K6, MAP3K8, MED21, NEK6, NPM1, OVOL2, PASD1, PRKCE, SFPQ, UBA52, WARS1, WWTR1, ZNF366

Column: 41598_2021_99444_MOESM2_ESM.xlsx-DEG_Cipa-500µg
Caption: microarray HTA 2.0. Genome wide expression assay of MCF7 cells provided 93 downregulated and **1**  Supplementary Information 2
Genes (110): ABCC2, ABCG2, ABRAXAS2, ADGRF4, AJUBA, AKAP8L, AKIRIN2, ALDH1A3, ALOXE3, ANXA1, ANXA3, ARID5B, ARL4C, ARRDC4, BAMBI, CDKN2B, CIART, CLDN1, COA7, COQ5, CRISPLD2, CYP1A1, CYP1B1, DDX47, DHRS3, DPF2, DSC2, DUSP10, DUSP4, EMP1, ENC1, EPAS1, EPHA2, EPHA4, ERRFI1, EXPH5, FBXL5, FBXW10B, FLRT3, FLVCR2, FNDC3B, GRIP1, H4C8, HES1, IQGAP3, JAG1, KIAA0513, KLF10, KLF6, LAMA3, LIMA1, LMCD1, MAP2, MB21D2, MKLN1, MRPS10, MTMR6, MYH9, MYO1B, NEDD4L, NEDD9, NIFK, NOB1, NR1D2, NR3C1, NRP1, NTN4, PER2, PGM2L1, PLXNA2, PPM1E, PSG1, PSG2, PSG3, PSG4, PSG5, PSG6, PSG7, PSG8, PSG9, RARG, RND3, RNF114, RNF169, RRN3, S1PR3, SAMD4A, SDE2, SLC3A2, SLC6A14, SLC7A5, SMAD3, SNW1, SOX9, SPRR1A, SPTBN1, SRFBP1, ST3GAL1, TAGLN, TEX14, TFPI, TGFB2, TMEM40, TNFAIP3, TUFT1, TXNIP, WDR20, WHAMM, ZBTB21, ZNF462

Column: 41598_2021_99444_MOESM2_ESM.xlsx-DEG_Cipa-Unnamed_1
Caption: microarray HTA 2.0. Genome wide expression assay of MCF7 cells provided 93 downregulated and **1**  Supplementary Information 2
Genes (73): ADCY1, AIF1L, ALDH6A1, ART4, ATP6V0A1, CALCR, CALR, CCNG1, CMBL, ELAPOR1, ELOVL2, EMP2, FAXDC2, FKBP11, GFRA1, GLA, GNA14, GPR137B, GSTM4, HIP1, INSIG1, KDELR3, LMBR1, LOC389831, LRP8, MACF1, MAN1A1, MANSC1, MBOAT1, MGP, MIMS2, MTMR4, MUC5B, MYB, NBPF4, NBPF6, NUCB2, OR10D3, PCDHB16, PCDHB3, PCDHB8, PCYOX1, PDIA3, PDIA4, PHKA2, PHTF1, PRCP, PRRG4, PRSS23, RAB30, RAB31, RET, RHOBTB3, SCAI, SCD, SCUBE2, SERPINA3, SFXN2, SGK3, SKP2, SLC10A7, SLC24A3, SLC39A6, STC1, SYTL5, TCTN2, TGFB1, TMEM14A, TMT1B, UBE4B, USF3, XBP1, YIPF1

Column: 41598_2021_99444_MOESM2_ESM.xlsx-DEG_Cipa-1000µg
Caption: microarray HTA 2.0. Genome wide expression assay of MCF7 cells provided 93 downregulated and **1**  Supplementary Information 2
Genes (469): ABCC2, ABCG2, ACOT9, ADGRF4, ADK, ADM, AEN, AFG2B, AHR, AJUBA, AKAP8L, AKIRIN2, ALDH1A3, ALOXE3, AMER2, ANKRD1, ANKRD22, ANOS1, ANXA1, ANXA3, ARHGAP10, ARHGAP12, ARHGAP29, ARHGAP5, ARHGEF38, ARID5B, ARL4C, ARRDC3, ARRDC4, ATAD2B, BAIAP2L1, BAMBI, BATF, BCOR, BHLHE40, BHLHE41, BIRC3, BMPR1B, BRAF, BRWD1, CAB39, CABLES1, CAPN2, CAPN8, CAPN9, CAST, CCDC112, CCNB1, CCNYL1, CDCA2, CDK1, CDK6, CDKL2, CDKN2AIP, CDR2, CDYL2, CEBPZ, CENPE, CEP20, CHD2, CIART, CKAP2L, CLDN1, CLIP1, CLK1, CNKSR3, CNST, CNTRL, COQ10B, COQ5, CPEB2, CPEB4, CPSF2, CRISPLD2, CRKL, CRY1, CRYBG3, CTNNAL1, CXADR, CYP1A1, CYP1B1, DAPP1, DCLK2, DCP1A, DDIT3, DDX21, DDX47, DEPDC1, DGCR8, DHRS3, DIAPH3, DLL1, DNAJC6, DOCK11, DOP1B, DSC2, DST, DTNA, DTX3L, DUSP10, DUSP14, DUSP4, DYNC1H1, ECT2, EDN1, EFNA1, EFNB2, EHD4, EIF2AK3, ELF3, ELL2, EMP1, ENC1, EPAS1, EPHA2, EPHA4, ERRFI1, ETS2, EXOC8, EXPH5, F2RL1, FAM169A, FAM43A, FAT1, FBXL5, FBXO28, FBXO32, FBXO5, FBXW10, FBXW10B, FGF13, FHDC1, FLRT3, FLVCR2, FNDC3B, FNIP1, FNTA, FOSL2, FOXO3, FOXO3B, FRK, FRMD6, GABPB1, GADD45A, GATA6, GDAP1, GGNBP2, GPNMB, GPRC5A, GPSM2, GRHL1, GRIP1, GTPBP4, GULP1, H4C15, H4C8, HCFC2, HECTD4, HECW2, HES1, HIVEP2, HLA-DQB1, HMCN1, HMMR, HS6ST2, HSPB8, ICAM1, IDS, IFFO2, IFNGR1, IFRD1, IKZF2, INHBB, INPP4B, IQGAP3, IRS2, ITCH, ITPKC, ITPRIPL2, JAG1, JUN, KAT2B, KAT6A, KCTD9, KDM3A, KIAA0513, KIAA1217, KIF11, KIF18A, KIF20B, KIF4A, KLF10, KLF6, KLK6, KMO, KNSTRN, KPNA4, KRCC1, KRT80, KRTAP5-2, KYNU, LAMA3, LAMC2, LATS2, LCOR, LCORL, LIMA1, LIPH, LMCD1, LMO7, LNX2, LONRF3, LPP, LSMEM1, MACC1, MAFK, MAML1, MAP2, MAP3K14, MAP7D3, MB21D2, MEAF6, MEIS2, MIER3, MINDY2, MIOS, MKLN1, MPZL3, MRPL47, MRPS10, MTMR6, MTSS2, MYH9, MYNN, MYO1B, MYO1E, MYO9A, NDC80, NEDD4, NEDD4L, NEDD9, NEK2, NFKB2, NIFK, NOB1, NPR3, NR1D1, NR1D2, NR3C1, NRP1, NT5E, NTN4, NUF2, NUFIP1, NUSAP1, NVL, ODC1, OGA, OPTN, PALLD, PAWR, PCF11, PCLO, PDE7A, PER2, PER3, PGM2L1, PHACTR2, PHC3, PHLPP1, PICALM, PLA2G4C, PLD1, PLD6, PLK2, PLS1, PLS3, PLXNA2, PMEPA1, PNO1, POF1B, POGLUT3, PPARGC1B, PPL, PPM1D, PPM1E, PPM1L, PPP1R12A, PPP1R15B, PRPF38B, PRPS1, PSG1, PSG11, PSG3, PSG4, PSG5, PSG6, PSG7, PSG8, PSG9, PSPC1, PTPN12, PTPN14, PTPRJ, RAB32, RAB3GAP1, RACGAP1, RAET1L, RANBP6, RAP2B, RARG, RASA3, RASEF, RASGRP1, RBM34, RBMS1, RCHY1, RCOR1, RDH13, RHOU, RIOK3, RIT1, RLF, RND3, RNF114, RNF169, RNF19B, RPF1, RPS6KA3, RRAGC, RRN3, RSF1, RYBP, S1PR3, SAMD4A, SAP30BP, SAT1, SCAF8, SCFD1, SCML2, SCNN1G, SDE2, SFMBT2, SGMS2, SH3GLB1, SHISA2, SHOC2, SIK1, SIK3, SIRT1, SLC20A1, SLC22A4, SLC22A5, SLC3A2, SLC41A2, SLC6A14, SLC7A5, SLF2, SLK, SMAD3, SMC4, SMG1, SNW1, SOX4, SOX9, SPAG1, SPAG9, SPATS2L, SPG11, SPRR1A, SPTAN1, SPTBN1, SRFBP1, SRGAP1, SRP68, SSBP2, ST3GAL1, STAG1, STK17B, STK38L, STK39, STOM, STRA6, STX3, SULF1, SUSD1, SWAP70, SYDE2, TAF4B, TAGLN, TANC2, TAP1, TAS2R3, TAS2R5, TBC1D12, TBX3, TERF2, TES, TFAP2A, TFPI, TGFB2, TIAM2, TJP2, TMEM131L, TMEM156, TMEM40, TMEM45B, TMEM65, TNFAIP3, TNFRSF10A, TNIK, TNKS, TNRC6C, TNS3, TPM1, TPX2, TRAPPC6B, TRIB1, TRIM16, TRIM29, TRIM4, TRIO, TRIP4, TRMT1L, TRPC1, TSC22D2, TTC9, TUFT1, TXNIP, TXNRD1, TYW5, UBR5, UPF3B, USP15, USP24, UTRN, VEGFC, WDR20, WHAMM, WSB1, YTHDC1, ZBTB10, ZBTB21, ZBTB43, ZBTB8A, ZC3H12C, ZC3H6, ZCCHC10, ZCCHC8, ZFR, ZMYM5, ZNF14, ZNF143, ZNF160, ZNF268, ZNF292, ZNF416, ZNF461, ZNF462, ZNF600, ZNF622, ZNF711, ZNF75A, ZNF770, ZNF772, ZNF776, ZNF827, ZPR1, ZSWIM6

Column: 41598_2021_99444_MOESM2_ESM.xlsx-DEG_Cipa-Unnamed_4
Caption: microarray HTA 2.0. Genome wide expression assay of MCF7 cells provided 93 downregulated and **1**  Supplementary Information 2
Genes (176): ACAT2, ACLY, ADAMTS19, ADCY1, AGO1, AGR3, AIF1L, ANTXR1, ARHGEF9, ART4, ATAT1, ATF6B, ATP2B4, ATP2C2, ATP6V0A1, BCL9, C1orf21, CA12, CALCOCO1, CALCR, CCNG1, CD9, CDCA7, CDON, CELSR2, CHAF1B, CMBL, CROT, CRTAP, CRYZ, CYP2J2, DCDC2, DPYSL2, DPYSL5, EI24, ELAPOR1, ELOVL2, EMP2, ERGIC1, ESR1, ETNK2, EVL, FAM117B, FAM168A, FAXDC2, FKBP11, FOLR1, GFRA1, GLA, GLB1, GNA14, GPX2, GPX8, GSTM4, HACD3, HDAC8, HIP1, HLA-DRB1, HLA-DRB5, HSPA8, IDH1, INSIG1, KDELR1, KDELR3, KDM1B, KLHDC3, LDLR, LMBR1, LOC389831, LRP8, MALRD1, MAN1A1, MANSC1, MAPT, MBOAT1, MED11, MGAT5, MGP, MIMS2, MLKL, MRPL16, MSMB, MTMR4, MUC5B, MYB, NBPF4, NBPF6, NDRG3, NUBPL, NUCB2, OR10D3, PABIR2, PAFAH1B3, PARP1, PBX1, PCDHB16, PCDHB2, PCDHB3, PCDHB4, PCDHB8, PCMTD2, PDIA3, PDIA4, PDK3, PEBP1, PGR, PHKA2, PHTF1, PLBD1, PLOD1, PORCN, PRCP, PRDX3, PRKAR2B, PRSS23, PRTG, PRUNE1, PTDSS1, RAB31, RAPGEFL1, RBL2, RBPMS, RET, RFX5, RHOBTB3, RTL8A, RTL8B, SAMHD1, SAP130, SAP30L, SBK1, SCAI, SCARB1, SCD, SCUBE2, SELENBP1, SERPINA3, SFXN2, SGCG, SGK3, SKP2, SLC10A7, SLC24A3, SLC39A6, SMPDL3B, SNUPN, SNX10, SORD, SPDEF, SQLE, ST6GALNAC2, STC1, SUOX, SYTL5, TCTN2, TET1, TMEM14A, TMEM150C, TMEM154, TMEM164, TMT1B, TMTC4, TSPAN6, TTLL5, UBE4B, UBL7, UQCRC2, WDR37, WDTC1, XBP1, YIPF1, ZDHHC6, ZG16B, ZMYM3, ZNF483, ZNF618
